Paper: PMC10045722
Gene lists read by software from the paper's tables and supplementary files (Rummagene). Names were converted to human gene symbols, whatever the organism studied; row order is not kept.

Column: biology-12-00434.nxml--Antibody
Caption: 1 h. Details on the immunohistochemical antibodies utilized for the research are shown in **Table 1**  Immunohistochemistry antibodies used for processing biopsy specimensNSECD31SMAVEGFNGFNGFp75
Genes (5): ENO2, NGF, PECAM1, SMN1, VEGFA
